Paper: PMC7919457 (part 4 of 4)
Gene lists read by software from the paper's tables and supplementary files (Rummagene). Names were converted to human gene symbols, whatever the organism studied; row order is not kept.

Column: supp_gr.257246.119_Supplemental_Table_S4.xlsx-S4E_PRADA-Unnamed_2
Caption: Supplemental Material
Genes (145): CYB561D1, SIGLEC1, ABCA5, AHCYL1, PRPF8, METTL2A, ADAMTS19, TRPC4AP, CASP7, KCND3, ARFGEF2, TXLNG, RAD51C, GBF1, RINT1, CYTH1, DGKD, AKAP9, TCF12, AHCTF1, BCAS4, MYO6, GALP, NOC4L, QTGAL, SCARB1, RPS6KB1, KHDRBS2, TRIM37, MYBPHL, EWSR1, UBE2V1, SMARCA4, ATP1A1, ECI2, TYRP1, RAPGEF5, TXNDC5, CCDC74B, CD74, GLB1, RPL30, BCAS3, PLCG1, KLHDC2, SEPTIN8, PTPRG, BSG, SYT9, TRRAP, STX16, TOB1, WBP4, TRIM4, UACA, CTSS, USP31, MAPKAPK3, SLC25A24, ACACA, BRD4, PAPOLA, METTL2B, PIP4K2B, TBL1XR1, ANXA5, MED13, ETV6, TLE1, NOTCH1, GCN1, ARRB1, TTLL4, DLD, ERF, TAF4, PGGT1B, AMOT, NF2, CTDSPL2, PRKRIP1, GNG7, ENPP5, BTF3, ESR1, RYR1, MYO9A, UGT1A10, MED6, TPD52L2, TATDN1, NSUN3, SLC45A3, SUMF1, OCA2, JMY, DIDO1, HMOX1, ZBTB9, PVALB, YTHDF2, CHD7, BCLAF3, CELF5, RAB22A, ALDH1A2, RBM6, ACTG1, AKT2, PARD6B, SKA2, HOOK3, ATXN7L3, CYTIP, MTF2, MED1, GSPT1, GATAD2B, PNPLA7, STARD3, ABCA1, ATAD3A, UCHL1, AHR, ZNG1A, PIK3AP1, GATAD2A, DEPDC1B, CDC20B, TANC2, ANKS1A, TBC1D7, PREX1, TREM2, RARA, TP53I3, ACTB, ANKHD1-EIF4EBP3, ANKRD36, ZMYND8, PPM1D, SULF2, USP3, VAPB, LHPP

Column: supp_gr.257246.119_Supplemental_Table_S4.xlsx-S4E_PRADA-Unnamed_3
Caption: Supplemental Material
Genes (151): GSDMB, AK7, MIER1, KLHL35, APH1B, CA4, RFX1, MYO19, NUTM1, CCDC112, DHX40, NAAA, PLCD4, BRIP1, CCDC170, RGS17, GBGT1, BRAF, FLG, ACVR1, ATXN7, NFIX, UNC5B, ELAPOR1, TBCCD1, CASP3, SNTB1, ZFP64, ULK1, GAN, PDPR, BCAS3, PHACTR4, TRRAP, TIMM17A, PARP6, CLCN5, ROS1, PRICKLE2, RASA1, PCDH1, PIK3R2, SENP6, METTL2B, VTI1A, NTRK3, USP32, TANC2, SULF2, RAD51C, MAP7D2, FAM171A2, STXBP4, MYO5A, TEX9, CRYL1, ELOVL7, AP3S1, BLTP3A, CPNE1, ZNF3, IKZF3, PPM1E, PKIA, HP1BP3, KPNA6, EIF3H, SLC27A6, SCARA5, MUC3A, TBX2, CEACAM4, DPH7, SMYD4, ACSF2, STAC2, PRR5-ARHGAP8, SLC9A8, METTL2A, NPTX2, ZC3H12D, ZNF395, OGDH, NUP210L, GJC3, CMTM7, PDXDC1, NOC4L, TAC1, TTI1, UBC, RIDA, SYAP1, LRRFIP2, HBS1L, CARM1, UPF2, VMP1, PTPRN, RAB2A, CHIA, MAU2, FLI1, RELL2, LGALS3, CDC42EP1, MACROD2, ZNG1E, CLCN6, ADPGK, MYO9B, CCDC74A, CYP4F8, ATF1, MSI1, RET, DYNC1I1, SLC25A51, SKA2, BCAR1, AMPD1, RAE1, TBC1D2B, CEP250, TRIM16, BRINP3, ACTG1, ACTN2, OTUD3, FHIP1A, SYTL1, SLC17A1, MAPDA, HSCB, ATP1A1, GUCA1A, PAOX, NBPF6, PIGT, DOK5, CCN5, KCND3, SYNRG, NUP214, ITPRID1, GRIN3B, SNF8, MRPL45, ATAD3B, TOP1, ACTB

Column: supp_gr.257246.119_Supplemental_Table_S4.xlsx-S4F_SOAPfuse-Unnamed_2
Caption: Supplemental Material
Genes (835): UBE2J2, POLA2, PSME2, NANP, AHCTF1, RARA, PXMP4, EXO5, ATXN7L3, KLHDC2, TP53I3, TXLNG, ARF3, PVALB, KIAA0930, LRRC69, STXBP1, ACSL4, RAB7A, NDUFB8, ADSL, BSG, ADAMTS19, RGPD4, BMERB1, TTLL4, WDFY1, NMD3, BAIAP2L2, MAPKAPK3, TAB2, DENR, AP5S1, UQCR11, PTGR2, TTLL5, RPLP0, CDC42EP4, AR, UCHL3, GIGYF2, MOB3B, ARPC1A, PLCG1, DGKD, PPP2R2C, TEX13A, VOPP1, NFATC4, CDR2L, SDHA, UGT1A6, CCDC183, KIFC1, SHC4, ZHX1, EFCAB14, TMED8, RUMY2, SNRPG, CLDND2, CHCHD10, NF2, PAGR1, RYR1, TP53RK, EEF1AKMT3, LRRFIP1, MED22, GTF2F1, UBE2D2, TATDN1, TGIF2, ANO8, XK, TRIOBP, TSEN34, CHD7, PCLAF, HARS2, SPG7, PRKAA1, WBP4, FBXO44, PICK1, HNRNPU, WNK2, REG3G, PPRC1, BTF3, RUMY1, TPD52L2, GALT, RGPD6, RPS23, GPNMB, AMOT, TAS2R14, EIF3CL, KHDRBS2, PPP1R21, SCNN1A, ATP1B2, COX6A1, GALP, UGT1A7, RRM2, MED6, CLN6, KRT19, COQ9, TM9SF1, MRM2, PIK3R2, GOLGA8A, CLCF1, RPL13A, CCNL2, RPL32, RPS5, URB1, ZSCAN22, CYTIP, CA6, TANC2, RGPD5, ENPP5, PPIB, SFT2D2, EVL, CAPRIN2, PRR13, PHF20, SPON1, NELFB, LSM10, GET1, TCAF1, SYNJ2, HEPHL1, HMOX1, AHR, ATAD3A, CENPV, SS18L1, ENSA, SPATA31A5, SUCO, SLTM, SLC27A5, RPL35, RPS19, SMG1, TC2N, NOC4L, TRIM4, CDC20B, EIF1, DNAJB6, TYW2, PSENEN, MRPS10, DPAGT1, HACL1, VPS45, ZFP41, PSMA4, RRAGB, GPBP1L1, PLEKHO2, NEURL4, TMX2, RPL39, RPS27, SENP3, ACACA, SLC25A3, THBS2, IRAK1, HDGF, TBC1D24, P2RY6, ATAD3C, RPLP1, SIRT2, NEU1, TTPAL, SNX22, ANP32B, CD59, MED20, GATAD2B, STX16, NES, HAUS2, WNT10B, CD1D, SIGLEC1, PSEN2, AFM, HOXD3, MFSD11, CTDSPL2, PRIM1, GAPDH, VAC14, CKLF, TBC1D31, YTHDF2, FBXL19, CIRBP, RPL4, LHPP, ANKS1A, NPL, DLD, CENPE, DHX40, ALDH1A2, ADCY2, TREM2, FOSL2, RPGRIP1L, DCAF4, ENO1, MYO9B, NOP9, ATAD3B, RPL37A, RNF181, UGT1A10, RPS29, SMPD4, EGR3, CUEDC1, EWSR1, TUBGCP2, SYNJ2BP, ACTB, IL17RE, RPL11, ABRAXAS1, SNRPD2, GOLT1A, SAR1A, MYH9, ACVR2B, FLVCR1, GPBP1, DEPDC1B, PLA2G6, RGPD2, SLC38A9, DIDO1, ARRB1, RAB5C, RPL27, RPS2, PSMA7, NOTCH1, HYKK, CTNNBIP1, ORMDL1, FAM89B, SELENBP1, NUTF2, NOL12, PRR11, BICDL2, LHX6, SPATA31A7, MON1B, DMPK, PPP1R16A, RPS24, ITGA3, LAP3, SLC25A16, PIBF1, TRIM2, TPT1, DENND6A, REX1BD, MTAP, MAN1B1, KRT4, TENT4B, OSBPL2, NUP155, ABHD14B, HNRNPC, RPL30, USP3, URGCP, CDKN2A, CYB5B, TRIM37, ANKHD1, CPVL, VWA5A, CREBBP, RPL14, INPP5E, TLE1, ATXN7, COQ8B, TGIF2LX, SH3PXD2A, TMEM102, GCN1, SMG6, MED1, MAPK1, RGPD8, SLC33A2, COL23A1, FTH1, MDM4, PIN1, ASL, RPL19, EIF3H, BRCC3, OCA2, CASP7, PPP5C, CALU, PCMTD2, SPATC1L, C19orf47, MSL1, ZNF451, CTSZ, YWHAE, GTF3C2, HNRNPA2B1, ABCB8, NUDT14, STX6, BRD8, CTBS, MACROD2, HSPE1, DCTN1, GKAP1, PGGT1B, RAB1B, LUC7L3, SCRN2, PNPLA7, LIME1, POC1B, EIF3C, NELFA, IL17RC, SRGAP2B, NPEPPS, MYO9A, SERPINE2, MED13, RINT1, XRCC1, UGT1A4, VAMP8, COX8A, ZNF589, RGPD1, EEIG1, PPP1R12A, DCAF11, ECI2, VKORC1, UQCRQ, SIRT7, GATAD2A, UGT1A3, PGLS, ETV6, RPL17, THAP8, RNF8, ZNF519, ZNRD2, EIF4A1, STAMBP, TGIF2LY, MGRN1, ZMYM5, GCSH, PPM1D, NUSAP1, SLC25A24, KLHL22, AKAP8L, CUL5, CRIP2, DENND4B, UGT3A2, GLB1, ANO9, BCL2L2, ERF, TIMM29, ASCC1, KCNH5, YWHAB, DDX56, PFAS, TNPO2, ZMYND8, ATXN3, SNAPC4, FEN1, LIN54, MAPK7, ATP6V0C, KLHL23, SYT9, RNF4, TYR, DNAAF5, ETV1, PHOSPHO2, RPS10, MYBPHL, RREB1, NBL1, DNAAF3, UBR4, ARRDC1, UGCG, SNRPA1, TCF12, GMIP, CRY2, MTMR12, KCND3, PLOD2, AGAP4, SAMD8, AFDN, KRT8, XPO7, DNAAF1, PPP6R1, SHPK, UCHL1, PAOX, MPV17, LSM14B, VAX2, TBXA2R, STRADA, APBB3, TRPC4AP, VIPAS39, ZNF415, DTD1, RNF115, MED25, LARP4, CYTH1, USP4, ITGB5, INTS1, ARL6IP1, PTMS, GNG7, ETV3L, SPATA31A6, TOPORS, ITGB3, USP32, BCAS4, FXYD5, FOXRED2, SARNP, RUMY4, MBNL3, OGFOD2, MYO6, SLC35A3, COX6C, SEPTIN8, GDPD2, ETV3, C1QTNF1, ZNF217, GNPTG, ACTG1, SLC29A1, WDR91, LPAR2, TMPRSS2, MFGE8, CDK2, UGT1A8, RPS3, SCARB1, GALK1, DNAJC14, EIF4G3, DHTKD1, LIN9, VAPB, SOS2, D2HGDH, TRIM58, CHCHD2, NSUN4, TNPO1, TRIM52, RPL8, UTP6, ST6GALNAC4, HIPK1, TJAP1, CNPY2, BLOC1S1, EMC3, RPL10A, TSN, RGPD3, CYB5R3, CYSTM1, RAB22A, NUDC, RPS6KB1, BLOC1S5, WWC1, SMG5, LRP10, R3HDM2, MTRF1L, SACS, ACAD9, PSMA1, BCLAF3, UQCRC2, CALR, SREBF2, FAM177B, CPSF6, SMARCC1, RPS14, IFI27L1, CAPN10, MANBAL, ATP1A1, TMEM132E, ARHGAP10, REV1, INTS3, TUBA1B, UGT1A1, VRK2, SRP9, ESR1, TMEM219, EXPH5, STYXL1, MARCHF2, EIF2B4, RASSF4, BOD1L1, LMAN2, RPL27A, PABPC1, ZNF628, QKI, MED8, ASAP3, SUMO2, PIP4K2B, TEX12, UBE2G1, FLNA, DHX35, CLCA1, ORMDL3, TUBB4B, GBF1, UBA2, TPD52, MMP17, ZBTB9, PRPF8, PTMA, RAB26, EEF1AKMT2, PRH1, GEMIN7, ITCH, RAB4B, NFATC2, AHCYL1, MRPS15, SYTL2, PARP9, TMED5, SSX2B, PHKB, SLC45A3, NAA10, NSUN3, SPATA31A1, QTGAL, NUP43, TYSND1, PLEKHA4, MIA, LRRC75A, UBE2Q2, SYT8, PPP2CA, RPL35A, MTF2, PIK3AP1, RPL3, FKBP1A, ARFGEF2, COMMD2, AKAP9, ATF2, CADM4, KIAA1671, FAU, SLC39A1, POP1, CDK5RAP3, RAB11FIP3, HNRNPA1, VIM, CLEC7A, BPTF, MAN1A2, STIP1, IGF2BP1, NAV1, ZNF595, GFOD2, RPL7A, TBL1XR1, UNC5CL, MASP1, PAPOLA, RBM6, TIMM23, PDE8A, KMT2C, SKA2, CTSS, SFMBT1, MAN2C1, SPATA31A3, MYT1, USF2, COQ2, SUMF1, VMAC, ABCA1, RBM19, LTV1, ALDOA, RAB9A, WIPF2, CYRIB, NCOA2, GSPT1, AKT2, HOOK3, ZNG1B, IFRD1, COBLL1, CCDC32, GRIN1, SULF2, UBE4A, MYO3B, PARD6B, EXOSC6, COL7A1, RANBP2, NXPH4, TIRAP, TTC23, USP31, SLC25A6, ARPC1B, TUBB, PSMD4, ANKHD1-EIF4EBP3, PHYHIPL, FMR1, POLRMT, RRS1, SNX29, RPL13, DYNLT5, PREX1, PPIAL4C, BCAS3, HSF4, CMTM8, SFXN2, THRAP3, EEF1D, ZNF664, HAGH, CD74, GIMAP6, CPLX1, MALRD1, MLLT11, GNAI2, JMY, FTO, HAX1, TRRAP, LPP, ASPH, RAD21, CLDN7, FBXL8, MATR3, SNTB2, ZNF512B, TSC2, ZNG1F, MVD, DTD2, BCL2L12, THAP6, LYPLA1, NUBPL, ZNF551, BRD4, TARS2, MICALL1, SDHAF2, PCMTD1, TOMM5, UQCRC1, ACCS, ZFAND6, CHFR, KLC2, GLYCTK, PFKFB4, COX7C, ZNF783, DUS4L, TAF4, PRPH, PTPRG, C20orf204, HERC3, FRG2C, UGT1A9, NDUFS5, CELF5, WDR77, BBOF1, RSBN1, ZC3H10, SLC35E3, MATCAP1, RACK1, TEX14, CCDC85C, TOB1, KLF16, HIKESHI, PSMB4, PTCD3, TYRP1, C19orf25, PSMD8, VAV2, SSX2, PSMD6, IL37, ZNG1E, ELP2, TRIM3, NOXRED1, TRAK2, DHRS1, ZNG1A, UBXN4, RAPGEF5, STARD3, PRR23A, CYB561D1, TMED9, CTSB, MAFG, EPS8L2, DPM2, ARMC6, ST6GALNAC2, TMED4, SIDT2, OSBPL9, RAD51C, CSMD2, SMARCA4, PTPMT1, TXNDC5, JAK3, UGDH, HIC2, HSPB1, SF3A2, ACP5, S100A6, EEF1A1, SBK1, ABCA5, ADIRF, AUP1, ZGPAT, UACA, PRKRIP1, VPS35L, ABL2, HNRNPUL2, PLPBP, POLR1G, STARD10, DDX5, RPUSD3, DVL3, CHAD, UGT1A5

Column: supp_gr.257246.119_Supplemental_Table_S4.xlsx-S4F_SOAPfuse-Unnamed_7
Caption: Supplemental Material
Genes (841): SHISA5, RPLP2, SEC61A2, SLC25A42, FLACC1, RPL10, TM2D3, ARAP1, PIP5KL1, PDCD6, DDX21, ADGRG1, ARMC6, ROCK2, RNF112, AMPD1, POLE, NECAP2, SF3A2, VCPKMT, GBGT1, RRM2, DNM3, SURF6, FAM193A, PTMS, LGR6, SETD3, NUMBL, ALDOA, PEBP1, PPARGC1B, LMO7, ZNF706, RACK1, RPL19, CCDC81, NOL3, MYO5A, R3HDM1, PXDNL, CYP4F8, ZMYND8, RNASEK, TBX19, AKT1, RELL2, NPTX2, PDZK1, RGPD1, CCDC89, IFT43, NT5C2, SYTL2, PRH1, JPT1, FLI1, FERMT3, AMDHD2, ZNF776, ACTB, FBRSL1, EXT2, VAMP5, CSHL1, SPRED3, TOR4A, NUP214, ZFP64, HARS1, SYNRG, NPEPL1, ICAM1, SLC13A3, ESYT1, C3orf62, RABL6, MRPS28, IFI30, EIF3H, RPS18, TYK2, UBC, TMBIM6, E2F1, UBE3C, XAGE2, KLF5, RAE1, SMARCA4, RIGI, CAPN3, ETF1, PPP4C, LY6G5B, PLCD4, ZUP1, CARD9, CFAP157, MVP, PIGT, N4BP2L2, MMP19, SLC25A10, UCKL1, NYNRIN, TACR1, VPS4A, KCND3, ITCH, SHISA6, EMP2, DCPS, LRRC37A2, STK4, NFIX, FBXO22, NUDT3, ING5, UPF2, MAGOH, MYO19, PTOV1, SENP6, RTN4RL1, ST6GALNAC6, GPRC5B, RAB5B, ATP6V1B1, TFF1, MARK3, NUP210L, UBE2S, VDAC2, NMRAL1, HSPB1, GNG5, RPL37, HSF4, STXBP4, AIFM2, APH1B, CALML4, RPL26, STAC2, CHMP1A, ATXN7, FBXW9, CRTC2, MICALL2, RGS17, RDH5, DNAJC5, ILF3, HMGCS1, NAT14, BAG2, CCN5, ARRDC1, ENKD1, FGF11, LIMD2, ARF3, DHFR, CPSF4, DDX5, C1QTNF12, EPN2, CSH1, CCDC62, COQ8A, PTRH2, SAXO4, HPX, KIF25, PDLIM5, TMED8, MSH6, NINL, ELOVL7, RDH11, MC2R, GAL3ST2, TTI1, GRB14, HTR4, ECM1, C11orf91, IPO4, PLEKHO1, FAM174C, RET, C9orf78, FTCD, TUT1, SPRY4, RASA1, DNA2, LRRFIP2, CYLC2, SGSM3, CNIH2, PRR5-ARHGAP8, DYNLRB1, CAPS, PTPRG, COX5B, PLXDC2, PAIP2, BRINP3, SEPTIN10, PRRT3, SV2A, HELQ, ZNF684, POLD4, SLC27A6, SAC3D1, SSB, TXN2, RAB4B, AMZ2, PCGF1, PRR4, ATPSCKMT, MAML2, MLANA, FLYWCH1, TBCCD1, BCAS4, PIGO, RPL27A, CTDNEP1, ATF3, COLQ, ZNF395, EFCAB13, FAM53B, RGL4, BRAF, ULK1, KISS1, EHMT1, FLG, PSPN, PURA, CS, IFI27, LTB4R, CD79A, WSB1, SNX29, FAM117B, SLC2A4RG, GNAS, PCBP2, SGO1, FHIP1A, ZNF302, LEAP2, SLC25A6, ITGB1BP1, CBX3, PHKG1, CHN1, LMNA, HP1BP3, GUCA1B, ADAD2, HEATR5A, RPL7L1, IARS2, KAT2A, SNF8, COL7A1, CEP250, FRY, MKLN1, TNFRSF1A, ADAM8, CHRNA5, BDH1, INO80C, ZNF3, SPOCK2, UBQLN4, TRRAP, RAB5IF, SRC, EMCN, SNTB1, CCDC112, PBX4, C16orf46, NOLC1, LIN7B, NPEPPS, VIM, DUSP6, OGDH, ADPGK, FAM78B, USP49, PILRB, CLPSL1, MAPDA, PPM1E, TAC1, PABPC1, RPL8, NOC4L, HSD17B12, MRPL24, SLC16A8, ELOA, POGLUT3, ZNF410, LIN37, RIDA, PRICKLE2, AMT, P4HB, ASB12, XBP1, GNAI2, CRELD1, CDC42EP2, TNFRSF25, DCLRE1B, EQTN, TOB2, THAP8, OTUB1, RPL13, GATC, ZNF704, MRPL58, MCF2L2, REM2, SLC27A3, CD99, GBP5, RINL, NPM1, MPST, CLCN5, TUFT1, LGALS3, MIS18A, PICALM, ETHE1, ELAPOR1, MND1, DPM2, EIF3D, MXD3, ADHFE1, CLCN6, COX16, TLE5, KLHL35, DDX56, FHL1, HNRNPM, FBXO5, MLXIP, C8orf76, IAH1, SIGIRR, SDCBP2, BAIAP2L2, NFASC, TRPV1, ZC3H12D, CSH2, USP32, TREX2, LPAR2, NEIL3, ZNF428, BCAS3, REG4, TMSB10, ADAM22, SHMT2, GALNT3, SDCBP, WDR27, SYTL1, FADS2, MT1A, ORAI2, ANAPC16, RPS3, FAM171A2, RAB2A, RAD21, CBX6, EHBP1L1, DUSP16, UNC5B, POLR2C, TANC2, GATA3, MINAR2, PPP3CA, RAB1B, CARD19, MSI1, GAN, ING4, EIF3C, NTRK3, APPBP2, FAM184B, CDC42EP1, NPM2, MIER1, APP, PRRT2, LAMP2, GMPPB, CTNND1, EMC9, CLSTN1, RGS1, MMADHC, ERCC1, RBM4, RPS9, HCFC1R1, UCN, NUDT16L1, TBX2, ETFB, RRP15, CLIP3, NBPF6, LSMEM1, COPRS, UCP2, SELENOH, OTUD3, TAGLN, NFATC3, CALML6, MIF, DNAJC2, SPTSSA, ACVR1, CPNE1, ACTG1, KIF27, CYFIP1, COG8, HBS1L, RBAK, AP2M1, AKAP8, CATSPERB, LHFPL5, GPR35, SLC4A5, ACTN4, ROS1, POLR2F, TCEA1, KRT19, TOP1, TMEM59L, CDR2, SCARF2, NDUFS3, FBXO16, FAM120AOS, ANXA3, ETV1, TRPS1, TIMM17A, GSE1, NEURL1B, SMYD4, ZMAT2, SCARA5, LARP1, ARHGAP8, CASP3, HNRNPH1, IGFBP5, LRRC14, USP39, MAVS, RNF111, PKM, ZFP36L1, DIP2B, SEPTIN4, SLC16A9, DNLZ, RAC1, ACAT1, INO80E, ZMPSTE24, PPIC, PAOX, BCAP29, SH3RF3, MPP4, PCMTD2, EEF1A2, PSMA4, OR2W3, DIAPH3, RFC5, MRC2, MTG1, COPA, PI4KA, NDUFA8, HNRNPA3, ARHGEF17, BIVM, SPATA13, PARP6, CA4, PITPNA, TP53INP2, PAN2, CRYBB3, BRIP1, GRIPAP1, FAM89B, RAD51C, FBXW12, TALDO1, MOB4, EPHX1, PSPC1, NAAA, PKIA, NEK4, KCTD1, DPH7, TMEM120A, GALNT6, TEDC1, PABPN1, FAAH, SEC31B, ELOVL1, CAPN15, PLCXD1, SIRT7, RPL14, RAD54L2, SLC25A51, TRAP1, MUC3A, SFXN2, HAUS7, FCHO1, AGAP4, DHRS4, ATM, FKBP11, MIER3, AMH, GSDMB, RABGGTA, IFI35, DENND2C, NOXRED1, JAG2, PCDH1, FITM1, MBD3, SETD5, MATN2, GABPB2, HINFP, SH3BGR, ORC2, SYAP1, TRIM7, USP6NL, RBM14, SEMA3B, EEF2, MTSS2, ATP6V0C, GPR37L1, CAMSAP1, MYO9B, PSAP, EDC4, CASC3, MRPS23, HMGN1, CEACAM4, MTHFS, KPNA6, CSNK1G1, PRSS53, NACA, SLC17A1, ARL6IP4, STEAP2, CCDC17, STAC3, IKZF3, EDNRA, TAOK3, LRWD1, LNX2, MVK, RPLP1, ABRAXAS1, AP1S3, SARNP, CRIP1, GLI4, BSCL2, EIF4E2, HSD17B14, NUTM1, HMGB1, TMEM86B, SMIM14, STON1, NPC1L1, TBC1D2B, TYSND1, SEC31A, GUCA1A, REXO1, SRGAP2C, PANX1, MAU2, MTMR8, SPNS3, ATPAF1, GRIN3B, CACNG5, ELOVL4, OFD1, SMG8, ATF1, DHX40, KCNN3, AKT2, NOB1, STARD3, IQCK, KCNE5, ZKSCAN1, GTF2I, ARHGAP4, PRR5, NIBAN3, SERPINE2, OIP5, POLG2, DHX9, ALK, PRKAG1, TNNI2, SYNPO, HSP90AB1, SRA1, CYBB, NADSYN1, CMTM7, PSMA7, LTB4R2, OSGEPL1, MRPS24, IL11RA, AURKAIP1, CMTM1, STAT3, UBA1, PTMA, PAQR6, PTPRN, SUPT3H, BCO2, GBP7, TAOK2, ACTN2, PCYT2, BBS7, ABCC1, KRABD5, BLTP3A, ANKFY1, SLC9A8, MACROD2, NOL6, GSK3A, SKA2, TTC33, LMLN, SYNJ2, ASAP1, GOLGA3, IGSF3, SRSF5, TNNI3, U2AF1L4, EIF4A1, CPS1, PITX1, SLC71A1, COPB1, IRF5, CPSF4L, MPV17, CHIA, RORC, RGPD2, BCAS1, PRMT1, TSFM, YWHAZ, ASIC3, WTIP, ACSF2, ZFTRAF1, BDH2, ZNF746, ARL6IP1, FAH, CYBA, NUSAP1, GJC3, STK40, SMARCD2, SPMAP1, SPNS1, CYREN, RPL32, SULF2, SKP1, UCN2, GRPEL1, EGLN2, NEDD9, LRRC37A, VTI1A, MFN1, PPIA, TAOK1, DOK5, PHACTR4, VMP1, DCAKD, MRPL10, DHRS4L2, KRT8, ITPRID1, ANP32B, KRT10, SUN1, CAP1, SYCE1L, MRPL3, RANGRF, PABPC1L, VPREB3, PIK3R2, HSCB, MAPK8IP1, EPHA1, TEX9, F11R, DYNC1I1, ZNF114, ORAI3, C18orf32, RAB7A, NR4A1, BCAR1, HAPLN4, ANKDD1A, RPS15A, FXYD5, C14orf132, CRCP, ADRM1, TUSC3, IGFALS, CCDC170, AP3S1, DISP1, HAPLN3, DCT, CARM1, CEP152, WWTR1, ERBB3, DNAH1, ACSM2A, G6PD, MRPL45, CRYL1, FUZ, CTDSP2, LRRC37B, LETM1, MAP7D2, TRIP11, FBXO28, NCOA3, RP1, PPP1R37, SLC26A7, HOXC6, CNGA4, FDFT1, H2AX, CSNK2B, NAPRT, RPL34, TCEA3, LDB1, ANAPC5, AK7, TCEA2, RNF139, BIN3, BICRA, FBXO10, CLCN3, PDE9A, WIPF2, WNT7A, INSL3, CBLN4, MTFR2, GAPDH, CXXC5

Column: supp_gr.257246.119_Supplemental_Table_S3.xlsx-S3_Validation_of_novel_fusions-Unnamed_1
Caption: Supplemental Material
Genes (8): NME4, TMEM59L, GTF2I, NAPRT, PDPR, PDXDC1, PAQR6, ZNF217
